Gene lists read by software from the paper's tables and supplementary files (Rummagene). Names were converted to human gene symbols, whatever the organism studied; row order is not kept.

Genes (5): APOE, APP, MAPT, PSEN1, PSEN2
Column: diagnostics-12-02975.nxml--Gene_Symbol
Caption: than CSF. All recommended/approved AD biomarkers for disease diagnosis and prognosis are list in **Table 2**  Highest validity Alzheimer’s disease biomarkers listed according to their biomarker uses in Alzheimer’s diseaseAPPAPOEMAPTPSEN1PSEN2

Paper: PMC9777434
